Paper: PMC8183022 (part 1 of 2)
Source: Rummagene, which extracts columns of genes from supplementary tables. Genes are given as human symbols even where the study used another organism, and not in the table's order.

Column: ffa54529ed33c9f4775eccc9.xlsx-significantly_regulated_genes-Gene
Caption: yr. (Fig. 1a). The two groups were separated in the PCA plot (Fig. 4a; **Supplementary Table 5**)
Genes (757): SERPINA11, WNT4, SLPI, CBX4, CABP4, SH3PXD2A, OTUD4, ABCD2, SDC4, BEND7, ICOS, NHLH1, DPEP2, EXPH5, NECAB2, SLC18B1, NLRP1, NSUN7, PNPLA7, CTLA4, ANGPT1, NR3C2, ADPRH, PRDX5, IL17RE, INPP4B, METTL8, TMEM253, ZNF845, USP44, ZNF525, NHERF4, NT5M, DTD1, GPN3, RHOU, RAI2, NR1D2, MPHOSPH10, YPEL3, PAPLN, NT5C3B, TMPO, RAB32, KLF8, ZNF765, ZNF697, ZNF483, RDH13, RHOB, ZNF566, REM2, MRPS17, EXTL3, EXT2, ERCC4, FSAF1, UNC119, PLAAT1, ADAMTS6, SLC4A9, PHOSPHO1, SPP1, H2AC11, TMCC1, RNF175, FSTL1, MYH11, CALHM2, RPGRIP1, POLR1F, SLC41A1, HEMK2, C4BPA, PIGX, POLR3D, ZNF256, MAF, PRMT5, WWC1, KCNA3, MRM3, ST3GAL3, TSC22D3, JAML, MAP7D1, NELL2, ADH6, BTNL8, SOCS3, CAPN13, FAM174A, GBP3, LIPN, GSTO2, SORCS3, MYC, KLF16, BAIAP3, PLCXD2, RNF122, KRT23, CCR8, C3orf62, CDHR3, FOXQ1, ARHGEF40, CABP5, FANCF, ENPP2, MARCKSL1, ZNF823, CFAP92, CCDC170, APOL3, EDAR, IER5L, CNN2, ZNF746, P4HA2, ALKBH8, AKIRIN2, DCLK3, SPDYE4, TMEM229B, PDGFRB, STARD10, AQP1, ACCS, TESPA1, FAM53C, CCR2, SIAH1, PEX5L, CCDC68, GIMAP7, TIAM2, ARL14EP, NPL, LTBP2, HAVCR2, PDLIM7, DDIT3, TMTC1, PLXNA2, ANKUB1, PRDM8, CD28, TOR1AIP2, REPS2, NHERF1, PCDH1, S1PR1, ZNF117, FABP6, NR6A1, NEDD4L, IFT56, KIF20B, SH3BGRL2, ZDBF2, KIFC3, WASF3, GRWD1, ATP10A, PTPRF, BATF2, SEMA4F, SERTAD3, TBC1D4, NOC3L, SYCP2, TSPYL5, PTP4A3, SPATA6, SOX6, ANOS1, EVL, VEPH1, TLR7, PPDPF, FAM133B, CPLANE1, ABCC5, AGER, C19orf12, DOCK6, ZNF813, ATP6V0C, NSFL1C, KIF5C, DDIT4, AXL, PLXNA1, KNL1, CERS4, CUEDC1, SFRP2, GPR21, HEATR1, COL27A1, LGMN, ARFIP1, CCNJL, FAM114A1, DPEP3, ITGA5, HOOK1, TAGLN2, EXOSC9, CAMK2D, OBSCN, TMEM245, ACACA, CFAP251, MCAM, ZIK1, PGCKA1, MST1, TMC3, SLC9D1, ZNF16, ZXDA, ARAP3, AOC2, TMEM273, MTMR8, VMP1, ZNF551, HSDL2, LSMEM1, LOC728392, MYL9, CCR4, ZNF468, CAMK1D, HSPA1A, CPLX3, OAS2, ZNF268, CD151, SAMD14, TMEM268, CDKN2D, FGGY, CMTM2, EFNA5, SCN8A, PARD6G, SERPINA9, HIVEP3, MPHOSPH9, OLIG2, C1QC, XAF1, GPR143, CCDC85B, ACSBG1, KIAA0319, AGPAT5, CD274, CNTNAP3, NAGPA, TLR3, ERAP2, ABCA6, GPRIN3, AFAP1, MAN1A2, MOV10, ULK1, FDXACB1, HSPA1B, RNF130, ZFYVE21, GCH1, PHC2, SPTB, ERF, GPRASP1, AKAP5, DNAI7, POLR1A, COL11A2, COL9A3, COL7A1, CYSTM1, PHAX, ALG11, DNMT1, FZD3, MTRFR, DOP1A, TUBA4A, GARIN1B, NEBL, PARD6A, PIAS2, TSPAN16, KANTR, GPR55, TNFRSF10A, CCL3, MGLL, C1QA, PI3, SMIM15, CYP17A1, IRAG2, ZNF304, SLC16A7, C2, MKRN2OS, PLPPR2, CA11, CLNK, CEP70, MOCS1, EHD2, ARL3, FASTKD2, NUP210L, SDK2, RAB23, HEXIM2, MCPH1, DDX24, ST8SIA5, SNAI3, TMPRSS6, DCST2, NBPF12, MAN1C1, SV2C, SPATS2L, SLC22A1, VENTX, TREM1, NAA15, TTC28, ZNF92, HAVCR1, TCAF1, ZNF726, CDC50B, TRABD2A, SLC35G1, KIAA1586, RORA, ACTB, ADAM8, TCF7, VSIG8, PSMA8, RPS6KA5, CYP2U1, CNTNAP2, CEP76, GGTA1, ST14, CCR7, ZNF879, TMEM119, ORM2, M1AP, PLAC8, PSRC1, JMY, ZNF35, CFAP54, MEGF6, BCAS4, RCN1, SULT1A1, RPL7L1, MYB, RTP4, FTH1, GBP1, RGS14, ANKRD36B, CALD1, ACAA1, IFI44L, HPCAL4, PHF10, PBXIP1, SLC45A4, PDCD7, GRAMD1C, FCGRT, TSEN34, TAS1R1, HLA-C, C1QB, DOCK7, CXCL16, MAK, DTX3, IL4I1, SPTSSB, DHX58, RELL1, KLF11, CARMIL1, P2RX7, ZXDB, GTF2H4, HAS1, GNMT, MAP7, RAPGEFL1, OMG, HDX, LAP3, DOCK10, SEMA3C, CXCL10, RUFY4, KCNH3, ANKRD36C, SCIMP, DDI2, ZFP1, TMC5, ZNF239, PITPNM2, ZNF599, KCNMA1, ORM1, ISL2, ITGAD, CHIC2, TUBA3D, SMAP2, IFT81, ACE2, ING2, LAMP3, SCRN1, HERC6, FAM209B, TMEM121B, NOXRED1, UNKL, ZNF689, CA6, DDX47, MBOAT7, CDH2, GBP4, NCOA7, MTURN, CFAP58, TNFRSF25, MRPL39, PLCL1, PINK1, ZNF614, CASR, BCL2, PIP4P2, PLIN4, NBPF3, FBLN7, PASK, SRXN1, ASCC3, LZTS2, LY6G6C, ZNF829, TOE1, GARIN1A, CCDC141, MFSD6L, MLLT3, SIPA1L3, CXCL5, ZNF416, CSTF2T, BOLL, ALDH1A2, CUL1, CASP7, SYDE2, ROPN1L, ZNF221, PUS3, SULT1A2, AICDA, ELF3, NOMO3, CKLF, CASD1, PLEKHA7, TTC24, CCDC3, CADM4, GPR87, SFMBT1, CAVIN1, CENPK, ALS2CL, PDE4D, KRT73, SMN1, DYRK2, SEC14L5, VWF, CRABP2, CD101, CDH13, LYRM9, TKTL1, CC2D2B, TNFRSF12A, MKX, LIPT2, ADTRP, GDF11, NHLRC1, CDCP1, SLC25A27, SPMIP3, IHO1, PHF24, TREML4, ISOC1, UTP20, ABTB1, ZNF121, COL9A2, GABARAPL1, GSG1L, SSPN, NLRP6, PARP11, LAX1, ANO5, ZNF790, NRGN, TCF4, TUBB4B, TULP3, RFX7, RNASET2, EFCAB12, C1orf122, KPNA5, CD2AP, CAMK4, TAS2R5, RGS7, CASP2, ZFP82, KCNK7, TUFT1, BMPR1A, ZNF354C, PEX14, DGAT2, IL21R, TRIO, CYP4F12, FLT1, TCEA3, RIPK4, HERC2, PAQR6, DRC12, FOXO3B, ABCA10, TBC1D9, LIFR, KIF3C, TPM1, BMPR2, C9orf40, ABHD5, WFDC12, GABARAPL2, ABCA7, FBXO40, NLGN3, PHF13, ZNF530, SYP, FLNB, BMERB1, DNAAF11, OAZ2, DHRS7, VAMP2, TGM2, CARD19, IL31RA, ZHX1, CATSPER1, PPM1F, FRMD6, BORA, SDC3, RNF125, C6orf163, NUP205, YJU2, ASF1B, KNOP1, POLR1C, MYOF, LRCH4, DSC2, LMO7, DEF8, H1-2, CPEB2, NECAP1, TMEM120A, YPEL5, ATG16L2, ABCB1, MYBPHL, DNAJA4, BBS12, COL13A1, CLCN2, CHRNE, PTTG2, ZKSCAN2, FAM110B, IL2RA, PER1, ZNF496, VIPR1, CHMP7, RAB3A, UTP25, ITK, IL36R, RCN3, RTL6, FOXO3, GTF3C4, TXK, TPD52L2, EML6, EXOSC6, MARCHF2, NUFIP1, SCAP, EML5, SDR42E1, CIB3, SACS, GBP5, MYO9A, STX6, LY96, UBE2B, MFHAS1, FRAT1, ZNF649, TMEM102, MADCAM1, FBXO21, POGLUT3, ZNF816, BBC3, RCAN3, SOX13, IFIT5, CTDP1, ADGRE3, GAREM2, RALBP1, CIPC, IGFBP4, ARHGAP9, FZD5, CD9, SPRYD4, C1orf56, GEMIN4, AIM2, MSANTD4, ITGB4, MLF2, ZNF461, GBP6, EPOR, CCPG1, APOL6, BRSK1, CREG2, LPAR2, EFHC2, CCNG2, TSHZ2, FAM153A, EXT1, PPM1E, CEP295NL, ZNF510, TOX, RAB3C, ZNF43, ERV3-1, PTPRO, SMG8, RAB40C, RNF157, MAST3, BRIX1, ATP6V0B, ZNF225, OTOF, ZNF480, SLC26A11, USP51, SULF2, IL12B, LY6G5C, ASPRV1, DEDD2, ZNF675, CRYBG3, IL1RAP, FILIP1L, TIMP1, ZNG1F, SCN2B, DNAH14, ENC1, FCGR2B, MRPL55, THAP7, ZNF624, H3C1, SDC2, SLC16A10, GTPBP8, PACSIN2, MYLK3, ATP7B, CFD, SGO1, CORIN, SAMHD1, BEND2, KATNBL1, RYR2, MARK4, CRPPA, TET1, CEBPA, PITPNM3, SCLT1

Column: ffa54529ed33c9f4775eccc9.xlsx-GSEA-H-Gene_Set_Name
Caption: yr. (Fig. 1a). The two groups were separated in the PCA plot (Fig. 4a; **Supplementary Table 5**)
Genes (46): AXL, ERAP2, TMPRSS6, DHX58, IFI44L, BCL2, HERC6, C2, C1QC, SAMHD1, P2RX7, MYC, FZD5, CCR7, CD274, DOCK10, GBP6, CDCP1, LAMP3, BMPR2, NCOA7, ABCB1, RTP4, TGM2, BATF2, CCR4, TLR3, LAP3, CXCL10, TLR7, XAF1, CTLA4, SOCS3, KCNA3, GBP4, OAS2, HPCAL4, C1QA, DYRK2, CASP7, GCH1, APOL6, MOV10, ICOS, RORA, IL2RA

Column: ffa54529ed33c9f4775eccc9.xlsx-GSEA-C2-Gene_Set_Name
Caption: yr. (Fig. 1a). The two groups were separated in the PCA plot (Fig. 4a; **Supplementary Table 5**)
Genes (69): MYC, AXL, TLR3, IL2RA, IL31RA, BMPR2, KIF5C, FLNB, CASP7, NUP205, EDAR, RORA, FZD5, ATP10A, HAVCR2, NCOA7, RUFY4, HIVEP3, AIM2, CDCP1, TNFRSF25, ZNF461, SOCS3, GCH1, IFI44L, IL21R, APOL6, TNFRSF10A, CAMK2D, TMEM229B, SDC3, GBP4, HDX, ADAMTS6, GBP5, IL4I1, LAP3, SAMHD1, CUL1, C1QB, APOL3, RTP4, GIMAP7, IFIT5, XAF1, TGM2, RHOU, C1QA, CCR2, MOV10, PSMA8, ENC1, DHX58, CXCL10, KPNA5, ERAP2, IL17RE, LAMP3, GBP1, HERC6, GBP6, GBP3, CD274, S1PR1, OAS2, PLEKHA7, BATF2, C1QC, BCL2

Column: ffa54529ed33c9f4775eccc9.xlsx-GSEA-C7-Gene_Set_Name
Caption: yr. (Fig. 1a). The two groups were separated in the PCA plot (Fig. 4a; **Supplementary Table 5**)
Genes (189): ADPRH, GPRIN3, RTP4, EXOSC9, APOL3, SOCS3, AIM2, FZD5, GPRASP1, IL31RA, ZNF354C, CASP7, XAF1, GBP3, RFX7, SLC41A1, GCH1, CHMP7, SLC16A10, TCF7, APOL6, PLCXD2, JMY, SLC35G1, S1PR1, ATP10A, SLC16A7, NR3C2, HDX, MPHOSPH9, AXL, MYC, TMEM268, GTPBP8, CD274, ANKRD36B, ZNF461, CD28, TCEA3, OAS2, CCR7, SPATS2L, EDAR, NUP205, HAVCR2, ZNF483, RNF157, ZNF551, SDR42E1, POGLUT3, ITK, MLLT3, FILIP1L, ZNF566, ABCA6, CASD1, TMEM229B, EML5, NBPF3, BATF2, MOV10, ZNF496, PLAC8, KCNA3, BRSK1, IL4I1, HPCAL4, MYOF, CXCL10, ZDBF2, DHX58, KLF8, CDHR3, RTL6, HERC6, TLR7, KIF5C, RUFY4, RNF125, FAM110B, ZFP1, TET1, ZNF599, TMEM245, USP44, SCRN1, OTOF, DYRK2, CCR4, ST14, AGPAT5, TGM2, PITPNM2, GDF11, PUS3, C1QA, MTRFR, GBP6, GBP1, MYO9A, NAA15, LAX1, PTPRO, RORA, ZNF304, FZD3, TKTL1, FAM153A, ZNF510, CAMK4, PASK, LMO7, ZNF256, GBP5, ZNF416, SCIMP, ANO5, LAP3, MFHAS1, ZNF649, NR1D2, GBP4, CCDC141, ABCB1, HOOK1, SAMHD1, ICOS, CD2AP, HAVCR1, NCOA7, TLR3, LZTS2, IGFBP4, CCR2, PHF10, CDCP1, ABCD2, ERAP2, C1QB, SDC3, KPNA5, LAMP3, ZNF43, RCAN3, MAN1A2, C19orf12, ARL14EP, SH3PXD2A, ZNF530, ENPP2, IL2RA, NELL2, LIPT2, IFIT5, SFMBT1, ZIK1, TTC28, PDE4D, PARP11, BMPR2, FLNB, SEMA4F, BBS12, RCN1, ANKRD36C, TESPA1, C2, SACS, INPP4B, CAMK2D, P2RX7, CEP70, CUL1, TRABD2A, ZNF829, ZNF823, C1QC, HEMK2, DOP1A, EVL, TOX, IFI44L, BCL2, ZFP82, SYDE2, TBC1D4, TXK, KRT73, PLEKHA7

Column: ffa54529ed33c9f4775eccc9.xlsx-gene_families-transcription_factors
Caption: yr. (Fig. 1a). The two groups were separated in the PCA plot (Fig. 4a; **Supplementary Table 5**)
Genes (36): TOX, KLF11, ZNF461, ZNF823, MYC, TCF4, ZNF35, ZNF416, ZNF304, TSHZ2, ZXDB, RORA, MAF, NR1D2, TCF7, ZNF483, ZNF16, GTF2H4, ZNF221, ZNF510, KLF8, LMO7, ZNF43, ZNF92, ZNF268, ZNF239, ZNF649, MLLT3, ZNF225, TULP3, HDX, GTF3C4, ZXDA, NR3C2, ZNF256, ZHX1

Column: ffa54529ed33c9f4775eccc9.xlsx-gene_families-cell_differentiation_markers
Caption: yr. (Fig. 1a). The two groups were separated in the PCA plot (Fig. 4a; **Supplementary Table 5**)
Genes (17): ICOS, CD28, BMPR1A, TNFRSF10A, PDGFRB, IL2RA, CCR2, ABCB1, CCR4, CCR7, CTLA4, CD101, TLR3, CCR8, LAMP3, CDCP1, CD274

Column: ffa54529ed33c9f4775eccc9.xlsx-gene_families-protein_kinases
Caption: yr. (Fig. 1a). The two groups were separated in the PCA plot (Fig. 4a; **Supplementary Table 5**)
Genes (13): DYRK2, OBSCN, CAMK4, BMPR2, PASK, ITK, BRSK1, BMPR1A, TXK, TRIO, CAMK2D, PDGFRB, AXL

Column: ffa54529ed33c9f4775eccc9.xlsx-gene_families-translocated_cancer_genes; ffa54529ed33c9f4775eccc9.xlsx-gene_families-oncogenes
Caption: yr. (Fig. 1a). The two groups were separated in the PCA plot (Fig. 4a; **Supplementary Table 5**)
Genes (9): PDGFRB, BCL2, MLLT3, ITK, MYC, IL21R, TET1, MAF, KNL1

Column: e550ab400bce969ebd9db1c3.xlsx-Significantly_regulated_genes-Gene
Caption: vaccinated patients approximately three weeks after the first transcriptome analysis (Figs. 1a and 3; **Supplementary Table 4**)
Genes (140): CASP2, SPATS2L, CERS4, FLT1, NRN1, CYP2B6, GOLGA8B, ADRB2, DNASE2, ENTPD2, FAM53C, TRIM21, STAT2, THAP7, DTX3L, SPATA6, DHX58, CORIN, IFIT5, PLBD2, PARD6B, ST14, TGM2, FAM110B, APOL3, ZNF496, TMEM268, ZNF682, SAMHD1, VIPR1, ADCY3, SMG8, SLC14A1, NBPF1, PPM1E, TNF, NAGPA, WSB2, APOL2, MCAM, BTN3A2, MPEG1, FRMPD3, TTC9, AK4, DSP, ACTA2, ZNF254, SESN1, SV2A, ZNF697, OAS2, APOL1, GBP4, ZNF157, DIXDC1, PLCL1, XAF1, RTP4, GPR55, GBP1, WNT10B, NPIPB11, FBXO6, THEM5, CD274, FGFBP3, TIAM2, PLAAT4, GBP6, FBXW8, YJU2, UBE2L6, ITM2A, PARD3B, FOXC1, CD300LD, PHF13, IFITM3, HSPA1B, TIMM10, C2, PEX11G, PLEKHA5, PDGFRB, COA6, HSBP1L1, TNFRSF12A, CD101, IFI35, KLF11, SPRY2, ERAP2, EFHC2, CCL4, FICD, MOV10, PEPD, AMOT, AIFM3, LGALS9C, APOL6, ZNF250, GNLY, RAB39B, FCGR1A, ETV7, EFNA5, RAB3A, TPRG1, SERPING1, PLAAT1, GARIN1A, C1QC, NEDD4L, PZP, RNF26, GCNT2, BATF2, STAT1, UAP1L1, RUFY4, CD9, CSGALNACT1, SOCS3, DDX60, SYCP2, DSEL, KCNH8, C1QA, CASP7, HFE, PRR11, NLRP6, FXYD6, WWC1, GBP5, NSG1, SERPINA11, GBP3

Column: e550ab400bce969ebd9db1c3.xlsx-GSEA-H-Gene_Set_Name
Caption: vaccinated patients approximately three weeks after the first transcriptome analysis (Figs. 1a and 3; **Supplementary Table 4**)
Genes (26): CASP7, CD274, GBP6, DDX60, UBE2L6, IFITM3, SERPING1, APOL6, STAT2, C2, STAT1, SAMHD1, ERAP2, SOCS3, RTP4, IFI35, DHX58, C1QA, GBP4, C1QC, OAS2, FCGR1A, MOV10, BATF2, XAF1, TRIM21

Column: e550ab400bce969ebd9db1c3.xlsx-GSEA-C2-Gene_Set_Name
Caption: vaccinated patients approximately three weeks after the first transcriptome analysis (Figs. 1a and 3; **Supplementary Table 4**)
Genes (45): NEDD4L, MOV10, SERPING1, GBP6, OAS2, ERAP2, BATF2, GBP5, SOCS3, APOL3, APOL2, FCGR1A, DDX60, RUFY4, NBPF1, GBP1, DNASE2, HFE, IFI35, PLAAT4, SAMHD1, TGM2, STAT1, IFIT5, DHX58, IFITM3, RTP4, ETV7, XAF1, C2, BTN3A2, APOL6, STAT2, KLF11, DTX3L, CD274, GBP4, CASP7, APOL1, UBE2L6, TRIM21, GBP3, PRR11, FBXO6, SPRY2

Column: e550ab400bce969ebd9db1c3.xlsx-C2_sorted_pathways-SARS-CoV-2
Caption: vaccinated patients approximately three weeks after the first transcriptome analysis (Figs. 1a and 3; **Supplementary Table 4**)
Genes (22): STAT2, OAS2, SAMHD1, GBP1, DHX58, TRIM21, UBE2L6, DTX3L, APOL3, GBP4, IFIT5, BATF2, IFI35, XAF1, STAT1, CD274, GBP5, ETV7, DDX60, SPRY2, APOL6, RTP4

Column: e550ab400bce969ebd9db1c3.xlsx-C2_sorted_pathways-Unnamed_1
Caption: vaccinated patients approximately three weeks after the first transcriptome analysis (Figs. 1a and 3; **Supplementary Table 4**)
Genes (16): TRIM21, STAT2, NEDD4L, SERPING1, C2, BATF2, DDX60, IFIT5, IFITM3, SOCS3, CD274, DHX58, TGM2, GBP4, APOL6, KLF11

Column: e550ab400bce969ebd9db1c3.xlsx-C2_sorted_pathways-Influenza
Caption: vaccinated patients approximately three weeks after the first transcriptome analysis (Figs. 1a and 3; **Supplementary Table 4**)
Genes (27): CD274, DDX60, APOL1, ETV7, DTX3L, TRIM21, DHX58, GBP4, SAMHD1, GBP1, BATF2, TGM2, XAF1, STAT2, RUFY4, IFIT5, RTP4, SERPING1, GBP3, UBE2L6, ERAP2, OAS2, GBP5, APOL6, STAT1, APOL3, IFITM3

Column: e550ab400bce969ebd9db1c3.xlsx-C2_sorted_pathways-Unnamed_4
Caption: vaccinated patients approximately three weeks after the first transcriptome analysis (Figs. 1a and 3; **Supplementary Table 4**)
Genes (29): SPRY2, IFIT5, TGM2, HFE, GBP1, STAT1, ERAP2, STAT2, GBP3, DHX58, BTN3A2, DTX3L, SAMHD1, APOL1, XAF1, OAS2, APOL3, PLAAT4, CASP7, UBE2L6, APOL6, APOL2, SOCS3, BATF2, IFITM3, RTP4, TRIM21, FBXO6, ETV7

Column: e550ab400bce969ebd9db1c3.xlsx-C2_sorted_pathways-Virus_infection
Caption: vaccinated patients approximately three weeks after the first transcriptome analysis (Figs. 1a and 3; **Supplementary Table 4**)
Genes (22): CD274, STAT2, STAT1, SOCS3, BATF2, DTX3L, GBP5, DDX60, GBP3, XAF1, GBP1, ERAP2, UBE2L6, DHX58, APOL1, SAMHD1, SERPING1, GBP4, APOL2, TGM2, APOL3, APOL6

Column: e550ab400bce969ebd9db1c3.xlsx-C2_sorted_pathways-Unnamed_7
Caption: vaccinated patients approximately three weeks after the first transcriptome analysis (Figs. 1a and 3; **Supplementary Table 4**)
Genes (13): CD274, STAT2, GBP4, APOL6, OAS2, IFIT5, DHX58, DDX60, MOV10, IFITM3, XAF1, APOL1, IFI35

Column: e550ab400bce969ebd9db1c3.xlsx-GSEA-C5-Gene_Set_Name
Caption: vaccinated patients approximately three weeks after the first transcriptome analysis (Figs. 1a and 3; **Supplementary Table 4**)
Genes (43): RTP4, SPRY2, APOL1, IFIT5, DTX3L, SERPING1, SAMHD1, DNASE2, MPEG1, GBP6, CD274, STAT1, OAS2, LGALS9C, C1QC, CD101, TGM2, STAT2, SOCS3, ACTA2, APOL3, XAF1, RNF26, APOL2, DSP, IFI35, NEDD4L, GBP1, GBP5, HFE, BATF2, DDX60, C1QA, MOV10, GBP3, BTN3A2, FCGR1A, RUFY4, C2, TRIM21, DHX58, IFITM3, GBP4

Column: e550ab400bce969ebd9db1c3.xlsx-GSEA-C7-Gene_Set_Name
Caption: vaccinated patients approximately three weeks after the first transcriptome analysis (Figs. 1a and 3; **Supplementary Table 4**)
Genes (58): FBXO6, DTX3L, HFE, STAT1, ERAP2, SOCS3, DSP, NRN1, FCGR1A, ETV7, GBP5, ACTA2, MOV10, DHX58, APOL6, TRIM21, TMEM268, GBP6, C1QA, TIMM10, DDX60, SPATS2L, C1QC, APOL3, PRR11, IFI35, BATF2, FAM110B, AK4, RTP4, WSB2, APOL2, COA6, SERPING1, ADCY3, GBP4, ST14, OAS2, SAMHD1, CD274, RUFY4, PLAAT4, MPEG1, GBP1, TGM2, ZNF496, STAT2, XAF1, IFIT5, IFITM3, GCNT2, UBE2L6, C2, CASP7, GBP3, BTN3A2, APOL1, FXYD6

Column: b444ce574a36ea827ea5c3be.xlsx-GSEA-H-Gene_Set_Name
Caption: clustering of the 181 significantly differentially expressed genes between the six patients (Fig. 2b; **Supplementary Table 3**)
Genes (289): ADM, GNA15, INHBE, CSAD, CYP17A1, STAT3, NLRC5, TNFAIP2, IFIT1, ABCC2, ZFP36, F5, TIMP2, CEBPB, TANK, CEBPD, GMPR, TRIB1, SCARF1, IL1R1, EDN1, CXCL3, RRAGD, PTPN6, OSMR, C1R, CASP5, KLF6, IFI35, SELL, PRKCD, RSAD2, COL4A2, PNRC1, C3AR1, POR, DHX58, JUNB, UBE2D1, PML, TRAFD1, BCL6, PPP4C, ISG15, DRC1, GNB2, CXCL2, FCER1G, LAMP3, IL4R, BCL3, ITGAM, MARCKS, BATF2, PSMB9, CDC6, TNIP1, SAT1, DOCK4, HLA-C, GALM, PYCR1, MAP2K3, DDAH2, IRS2, SERPINE1, TNFRSF1A, HLA-B, FZD5, KIF1B, MX1, STAB1, MXD1, ICAM1, SLC6A6, SOCS3, IFI44L, HERC6, NOD2, PRKCG, HLA-A, UPP1, S100A9, XAF1, CTSD, IL10, KCNJ2, IFITM2, KLF9, TRIM25, NAMPT, F2RL1, RAF1, IRF7, FCGR2B, SAMD9L, MOV10, PINK1, OAS3, MEFV, UBE2L6, OASL, PIM1, CSF2RB, SHE, ZNFX1, IRAK2, CD274, MMP9, GP9, GCA, INHBB, IL18RAP, BEST1, CSF1, FOS, C1QC, PPP1R15A, GADD45A, SERPINA1, CASP1, TXNIP, CFLAR, RHOG, MMP8, ETFBKMT, PLK2, CMPK2, B4GALT5, CR1, BST2, ADAM19, SLC2A3, IFI27, PARP12, SOCS1, RNF144B, LY6E, IFI44, TMT1B, VNN1, PLAU, TMEM140, TLR6, DCBLD2, IRF9, GBP2, PFKFB3, IGF1, CST7, ETS2, TNFAIP3, IFITM3, MYD88, AGER, CD59, CSF3R, FGR, TNC, TUBB2A, HLA-G, JAK2, IL1R2, IL10RB, USP18, FFAR2, MT2A, GBP6, TRIM21, RBCK1, IL13RA1, PER1, LTBR, ZC3H12A, NFKBIA, BRCA1, EPSTI1, NCF4, SPI1, NMI, RAP1GAP, BCL2A1, RGS16, ARG1, IER3, WAS, EGR2, TNFSF10, HELZ2, CXCL1, PRSS36, KDM6B, SCN1B, CD82, FURIN, F2RL2, SERPING1, OGFR, SECTM1, CCND3, TAP1, MVP, GNMT, ISG20, SDC4, CASP4, PLSCR1, VAMP5, CCL20, CAPG, G0S2, PARP14, IL18R1, LGALS3BP, FAS, ST3GAL4, HSPA1A, ABCA1, CFP, DRAM1, ALAS1, UPB1, NFIL3, OSM, FPR1, DGKH, MSRB1, CFB, STAT2, IFIT2, JUN, AQP9, TPST1, ZBP1, CDK5R1, NINJ1, EIF2AK2, IFIT3, RELB, IFNGR2, MAOA, CKAP4, TNFAIP6, JUP, OAS1, IL18, ECM1, ANG, USP15, BATF, VEGFA, HLA-E, IFITM1, PARP9, SEMA4D, IER2, KLF4, FN1, MX2, PGD, FCGR1A, DDX60, GADD45B, SIRT6, TLR2, PELI1, MCL1, IL17RA, CYP1A1, ARL4A, MUC1, LGMN, SLC22A1, PRAF2, BLVRB, ACOX1, S100A12, DUSP1, SERTAD1, SP110, CD55, CDA, RIGI, IFIH1, TYK2, RTP4, TDRD7, OAS2, PLPP3

Column: b444ce574a36ea827ea5c3be.xlsx-GSEA-C2-Gene_Set_Name
Caption: clustering of the 181 significantly differentially expressed genes between the six patients (Fig. 2b; **Supplementary Table 3**)
Genes (448): C1R, HCAR3, RELB, GAA, GPR84, EIF2AK2, TRIB1, IFITM2, MMP9, RTP4, TDRD7, BST2, LILRB3, KCNH7, KCNJ15, CD300A, FOS, TNFAIP3, REC8, NLRC5, MX1, SP100, TRIM21, MCEMP1, HLA-C, TLR2, TUBB4B, UBE2L6, TRPM2, SP110, OAS3, SLC15A4, TLE4, CHIT1, CCNA1, HSPA1A, PTPRN2, RIGI, CCDC9, NCF1, ADGRE5, OAS1, PNRC1, S100A8, FAS, BCL2A1, PML, MEF2A, ANKRD22, DDAH2, AOC1, GCA, ZNF296, LAMP3, FFAR2, MEFV, TLR4, C2orf66, LGALS3BP, PELI1, TRIM25, S100A11, MLKL, PGLYRP1, RBCK1, FCGR1A, SPI1, PLSCR1, SELL, RGS18, ITGAX, PRKCE, MX2, IFIT1, LILRA6, HK3, TIMP2, RNASE2, NLRX1, HERC6, TMEM140, SBNO2, ART1, LY96, KLF4, IRF9, MNDA, SIRPB2, RNF135, CYBA, CASP5, CXCR2, ABCD1, GALM, NPL, IKBKG, MAP2K3, FPR1, NFAM1, SAMD9L, SECTM1, PYGL, BLVRB, TOLLIP, APOBEC3A, CYP19A1, PRKD2, HELZ2, DNAAF1, BATF2, MUC1, MYO10, IFI16, RAB24, AGER, SIGLEC5, ALOX5AP, GRIP2, CFAP45, LAT2, HFE, PSTPIP1, CNN2, IFIT2, S100A9, CPEB3, TNC, TLR9, TMT1B, COL4A1, RAB7A, ALPK1, TCN1, IFIT3, AZU1, TLR5, JUNB, CYTH4, TARM1, ATP6V0C, RHOG, TLR6, ICAM1, IFITM3, ACE2, GSN, S100P, CKAP4, SLC2A3, DYSF, PRICKLE4, ADAM19, MAP3K11, ADCY4, CD63, BCL3, MAPK14, CD274, CYP4F3, IFI44, ISG15, ZCCHC2, TNFSF10, C1QC, EPSTI1, PSMB9, CIMAP1B, SLPI, FCGR3B, TESK2, ZNF107, DENND3, DAPP1, QPCT, BAIAP3, CAPN1, AQP9, SLC45A4, TNFSF14, GRN, ETS2, AGPAT2, TRIM69, LXN, ARRB2, SERPINB1, CDA, NOD2, DUSP1, FCAR, HP, NLRC4, ATP6V0B, CTSD, PARP10, IRAK2, IFI6, GBP2, CRISPLD2, PADI2, IFI44L, RNF122, FZD5, ZBP1, TYROBP, AVIL, IFITM1, NBEAL2, MAPK13, ADAM8, SLC8A1, NMI, FGR, CXCL2, SPRY2, NT5C3A, RIPK3, HCK, HEXD, CD59, TAP1, GMFG, CSF1, EVI2B, DGAT1, TASL, SEPTIN4, PRKCD, SIRPB1, IFIH1, NFKBIA, WAS, FHL3, KLF9, FCER1G, LGMN, SERPINA1, ATP6V0A1, CLEC4D, MUC5B, UBE2D1, OSTF1, HSPA6, TLR10, PSTPIP2, RAF1, HESX1, TNFAIP2, GBP1, C3AR1, CFP, PPP1R3B, MMP8, STAT2, SAT1, ZNFX1, P2RX1, DPEP2, VNN1, GALNS, CYSTM1, CACNA1A, CXCL3, HSPA1B, BBC3, ALOX5, SPTLC2, LY6E, MOB3C, FBXO6, HLA-F, UNC93B1, CFD, APOL1, FTH1, CLEC4E, EDN1, RIPOR2, GYG1, NFASC, RAC2, AIM2, GAPT, LRG1, CD58, IL27, ITGAM, PYCARD, XAF1, JUP, TOM1, PARP14, NUAK2, ORM1, ARL8A, DTX3L, SOCS1, ADGRG3, KBTBD7, CHGA, BASP1, PARP9, CEACAM3, HCAR2, NBN, FPR2, CASP1, FABP5, CLEC12B, CD177, MARCKS, CSTB, ARG1, PTK2B, OAS2, MMP25, RSAD2, CR1, FTL, SHFL, TYMP, RGS16, EGR2, DEFA4, IFI27L2, CASP4, MAP2K6, CEACAM1, TBC1D10C, HLA-E, LILRB2, IER2, USP18, MGAM, ETV7, ZC3H12A, TREM1, IRF7, KLHDC7B, PLAU, CFLAR, FOLR3, MYD88, CTSA, TNIP1, IL1RN, PLEKHG6, IL1R2, HERC5, NAPRT, CFB, ELMO2, CARD16, HNRNPLL, OASL, CMPK2, OSCAR, KCNJ2, FADD, NEU1, DDX60L, CDC42EP3, MCL1, ACTB, BST1, FCGR2A, DHX58, TNFAIP6, GPR141, STOML1, RASGRP4, RETN, CEBPB, TANK, CLEC7A, APOL2, GGH, BTN3A1, ALAS1, SORT1, CD55, MVP, C1QB, IMPDH1, DOK3, GLRX, TRIM22, KIAA0040, IRAK3, APOBEC3B, MAPK3, CSTA, CSRNP1, SIRPA, BRI3, CXCL1, STAB1, RAB3D, TIFA, NCF2, HLA-B, ARHGAP9, SLC26A8, CAMP, SOCS3, C4BPA, PTPN6, GAB2, NCF4, TCIRG1, UNC13D, GSDMD, MXD1, SLC11A1, SERPING1, MARCHF3, TXN, ATP6V0E1, TXNIP, UBE2M, IFI35, PHF11, CSF3R, WASF1, ZFP36, JUN, HEBP2, APBB1IP, HLA-A, GADD45B, SIGLEC14, S100A12, PARP12, OGFR, CD53, PIK3AP1, F5, ADM, IFRD1, RPS6KA1, CBX4, TREM2, RNASE6, CXCR1, IFI27, ARID5A, GRB10, ATP7B
